Gene lists read by software from the paper's tables and supplementary files (Rummagene). Names were converted to human gene symbols, whatever the organism studied; row order is not kept.

Genes (10): CD19, CD22, CD5, CD7, CD70, CLEC12A, IL3RA, KLRK1, MUC1, TNFRSF17
Column: 12935_2025_Article_4090.nxml-Table_1-Target_antigen

Paper: PMC12797449
